Gene lists read by software from the paper's tables and supplementary files (Rummagene). Names were converted to human gene symbols, whatever the organism studied; row order is not kept.

Genes (6): GAPDH, HK2, LDHA, PFKFB3, PGK1, PKM
Column: rbae068.nxml-Table_1-Genes

Paper: PMC11257716
